Paper: PMC12222229
Source: Rummagene, which extracts columns of genes from supplementary tables. Genes are given as human symbols even where the study used another organism, and not in the table's order.

Column: Table1.docx-0-TABLE_S1_The_correlation_with_differentially_expressed_genes_of_ESCA_and_clinical_stage_in_GEPIA2_database
Genes (12): TMEM270 VBP1 TERT NAA10 YBX2 H2BC8 HSPD1 UPF3B GLA SMN1 BCAP31 SNRPB2

Column: Table2.docx-0-TABLE_S2_The_correlation_with_differentially_expressed_genes_of_ESCA_and_prognosis_in_GEPIA2_database
Genes (17): TMEM270 CLBA1 KRI1 GLA YBX2 BCAP31 UPF3B ARL5B HSPD1 LEMD1 H2BC8 VBP1 SNRPB2 SMN1 TERT NAA10 ENTREP1
